Paper: PMC8191015
Gene lists read by software from the paper's tables and supplementary files (Rummagene). Names were converted to human gene symbols, whatever the organism studied; row order is not kept.

Column: 12890_2021_Article_1524.nxml--Gene
Caption: underlying this HHT pedigree, we performed WES analysis of four diagnosed patients (II-4, III-5, III-**1**)  The 9 candidates for HHT after variants filteringARAP3NAPGC7orf50CYP2W1SRCDKK2FNDC1GOLGA6L2EIF3B
Genes (9): ARAP3, CHLSN, CYP2W1, DKK2, EIF3B, FNDC1, GOLGA6L2, NAPG, SRC
